Paper: PMC12394589
Source: Rummagene, which extracts columns of genes from supplementary tables. Genes are given as human symbols even where the study used another organism, and not in the table's order.

Column: 41392_2025_2369_MOESM1_ESM.docx-1-Gene
Genes (6): ACTB, GAPDH, JAK2, SIAH1, SIAH2, UBE2L6
